Gene lists read by software from the paper's tables and supplementary files (Rummagene). Names were converted to human gene symbols, whatever the organism studied; row order is not kept.

Genes (9): TNIP2, RELB, HSP90AB1, HSPA1A, RELA, HSP90AA1, REL, MAP3K8, NFKB1
Column: bj4520359.nxml--Gene_name
Caption: of which were subsequently confirmed as NF-κB1 p105, TPL-2 and ABIN-2 respectively by MS (**Table 1**)  MS analysis of purified protein complexesMAP3K8NFKB1TNIP2HSPA1ARELARELRELBHSP90AA1HSP90AB1

Paper: PMC3727213
